Paper: PMC11546219
Source: Rummagene, which extracts columns of genes from supplementary tables. Genes are given as human symbols even where the study used another organism, and not in the table's order.

Column: 13045_2024_1629_MOESM1_ESM.docx-1-Target
Genes (6): CD14, CD19, CD80, CD86, PTPRC, SDC1
